Source: Rummagene, which extracts columns of genes from supplementary tables. Genes are given as human symbols even where the study used another organism, and not in the table's order.

Genes (7): AHR, CYP1A1, GAPDH, IVL, OVOL1, FLG, CYP1B1
Column: 403_2024_3268_MOESM3_ESM.docx-0-Gene; 403_2024_3268_MOESM4_ESM.docx-0-Antibody

Paper: PMC11362246
